Source: Rummagene, which extracts columns of genes from supplementary tables. Genes are given as human symbols even where the study used another organism, and not in the table's order.

Genes (109): CDC20, HJURP, ARHGAP11A, CENPI, SKA3, MCM2, NEK2, NUSAP1, ESPL1, CCNB2, MCM6, ZWINT, SGO2, CDC6, CDC25C, OIP5, KIF23, UBE2C, FANCI, FOXM1, RRM2, KIF18A, RUMY2, RACGAP1, KIF4A, MKI67, CDCA2, CENPA, MYBL2, CKAP2L, ORC1, CDK1, DEPDC1, CDKN3, NUF2, KIF11, CDC25A, PBK, CDCA3, BRCA1, MCM10, DTL, KIF20A, CDCA8, ANLN, DIAPH3, KIF15, CDCA5, KIF2C, PRC1, DLGAP5, KIFC1, CCNB1, PARPBP, MAD2L1, ESCO2, BUB1B, HASPIN, KIF14, UHRF1, CHEK1, DEPDC1B, GINS1, CDC45, KPNA2, NDC80, STIL, ERCC6L, BIRC5, MELK, CENPF, AURKB, EXO1, AURKA, MTFR2, RUMY4, CLSPN, TOP2A, FEN1, GTSE1, NCAPG, TICRR, SPC25, BUB1, POLQ, RAD51, ASF1B, DSCC1, TTK, CCNA2, AUNIP, NCAPH, SKA1, CIP2A, PLK1, FANCD2, SGO1, TROAP, TPX2, PLK4, RAD54L, CENPE, RAD51AP1, ASPM, CEP55, KNL1, KIF18B, SPAG5, PIMREG
Column: 12943_2019_1035_MOESM3_ESM.docx-0-Gene
Caption: hub genes in the cell cycle/mitotic nuclear division module vary among cancer types (Fig. **3**)  Table S3. Hub genes of cell cycle/mitotic nuclear division module across eight cancers. (DOCX 102 kb)

Paper: PMC6556968
